Paper: PMC11541785
Gene lists read by software from the paper's tables and supplementary files (Rummagene). Names were converted to human gene symbols, whatever the organism studied; row order is not kept.

Column: 12276_2024_Article_1329.nxml-Table_1-Histone_lysine_residue
Genes (16): KMT5A, KDM4A, KMT5C, NSD2, SETDB1, PHF8, KDM6A, EZH2, KDM1A, SUV39H1, SETD2, KMT2A, DOT1L, KDM3A, KDM5A, KDM5C

Column: 12276_2024_Article_1329.nxml-Table_1-Histone_lysine_modifiers
Genes (20): SPOP, USP28, USP22, NEDD4, UBE3C, NSD2, BRCA1, OTUD7B, DOT1L, MDM2, FBXW7, JADE2, TRIP12, KMT5A, STUB1, EZH2, TRIM11, FBXO22, USP7, KMT2A
